Paper: PMC7931907
Gene lists read by software from the paper's tables and supplementary files (Rummagene). Names were converted to human gene symbols, whatever the organism studied; row order is not kept.

Column: fdata-02-00049.nxml--Model
Caption: pick a representative model. The attribute types that each model accepts are summarized in **Table 6**  Attribute types that are used for each modelTFCMFRLFMFIPFMNCFNFMMF
Genes (5): FMOD, NEFM, USF2, NCF4, TF
